Paper: PMC13592696 (part 5 of 9)
Source: Rummagene, which extracts columns of genes from supplementary tables. Genes are given as human symbols even where the study used another organism, and not in the table's order.

Column: pntd.0014593.s005.xlsx-MOI_1_0_UP-Common
Genes (613): ATR, SLC13A3, ATG16L2, TEP1, NPIPB11, MT-CO2, IFIT2, NPIPA9, FBXO10, TNFRSF12A, TRIM73, HSPA2, TAF1C, FAM193A, TGFB2, USP49, CLEC18B, WDR27, C4B, SPIDR, SELPLG, DNAJC25, TDRD7, CCN1, HCLS1, RRBP1, TCEAL3, RGPD2, RAPGEFL1, ELOVL3, GAK, TTYH1, ADRA2A, KCNJ6, SLC15A3, TSNAXIP1, NLRC4, EHMT1, CLDN9, ABCA7, RPAP2, LIMD1, TMEM52B, UCKL1, ZNF425, GALNT11, CUL7, CYP2D6, PML, SAMD9, BANP, CARS2, ZNF367, IFIH1, TRANK1, EIF4G3, HERC5, IL23A, SPRING1, NPIPA5, ITGA1, LRRC57, EPS8L2, CRACR2B, PKD1L3, ANXA2R, CEP170B, KIAA0513, TRIM26, ARK2N, MT-CYB, KCTD13, LRIG1, PARP14, IFI35, CENATAC, SYNM, JPH2, PIK3IP1, PLGLB2, RC3H1, TRIM3, CRYGS, XAF1, SPTBN5, CTSK, SLC25A25, PYGM, DNAI4, IRF7, FRMD3, PLPP5, CRY2, IRF1, AKAP8L, PSMB8, INTS11, BNC2, PLXNA3, C1orf216, ZNFX1, KLHL3, BMP2, LTB4R, PXK, MCCC2, FANCA, FBXW7, DDX51, MT-ND4L, SPON1, GPCPD1, SCRN1, RNF208, NINL, ISG20, LTBP2, DDX60, TCIRG1, NAPA, LAMP3, MT-ND5, MX1, ZNF800, CSNK1G1, IFI6, CRELD2, KCND1, CFAP43, NBPF6, TRIM74, NAIP, SLC9A5, RNF213, RBM33, MELTF, NSUN6, TMEM120B, PASK, PLEKHO1, OSBPL3, SNORC, NPIPA1, COL27A1, VWCE, HOMER2, HEXIM1, MT-ND1, HSH2D, SCRIB, CCDC116, MAN2C1, ABCC2, TFPI2, ACAP3, PLAU, UBE2G2, UCN, CNGA4, ACHE, SNAPC4, KCNJ15, APOL1, IFI16, TGM2, PLXNB1, CCL5, H4C15, SLC22A1, PSME2, NLRP12, FLNA, COLEC11, PIDD1, DIP2A, XPNPEP3, ZBTB43, SPPL2B, FRZB, AOC2, CACNB2, TMEM144, OXTR, OAS3, RASA4, GGT7, PDZK1, ATG4B, LRRC14, H2BC6, CMPK2, LRRN4, TNXB, TMEM236, CMTR1, PARP9, TECPR2, DNAAF9, ELAPOR1, DYNC1LI2, MT-ND4, KCNV2, CUX1, TTC13, VPS53, RAB42, ERMARD, WDPCP, SAXO4, SP100, SLC12A4, WDR37, FAP, GPHN, TIGAR, LSMEM1, TRIM66, NBEAL2, ZFYVE27, VARS2, IFIT5, POLH, NOP2, CDC42BPA, LRRC37A3, CHTF18, C2orf92, WNK4, SIPA1L1, BMP8B, GBP1, STAT1, PFKFB2, SOCS1, MT-ATP8, CLCN7, TNFRSF13C, RGL3, ATAD3A, COTL1, EIF5B, PARP12, ORAI2, GBX2, KCNC3, STK36, DNHD1, PSMC3IP, SHISA4, KCNH1, PABPC1L, SEC31B, DDX60L, C1S, SAMHD1, UBA7, GNG13, ZNF682, SLF2, MROH1, ZSWIM8, SLC12A7, SLC4A11, NXF1, TELO2, SERINC2, ENO4, CRY1, CCDC28B, ZC3H12C, WSB1, IVD, CCDC93, EOGT, SH2D5, PGAM2, TMEM259, REC8, E2F7, SLC25A22, ECE1, UGGT2, KIF26B, HIP1R, TAP2, LRRC8C, QSOX2, CYSRT1, POLR2A, LYST, DISC1, MASP2, CENPT, KAT2A, HDAC4, RIGI, DRC1, DUSP14, ARHGAP26, IL16, TLCD2, APOL2, ISG15, FAM151B, ABCD1, RHOF, RGS5, ADAMTSL4, OVCH2, PCDHB12, LOX, CAPN12, KLHL31, PMS1, ZNF721, GABRE, FLCN, SGPP2, IGSF1, TAP1, STARD8, DRP2, PROX2, PRKCA, CSRNP2, IFIT3, NISCH, FBN1, HEATR5A, NPW, ANKLE1, FBLL1, IGDCC4, LIN52, RAB40AL, C4A, IQCN, E4F1, ZNF707, PAQR6, DMPK, L3MBTL1, PARP10, SPG7, DAPP1, SOCS4, SPRED3, VASN, TMEM191B, TECTA, HEG1, ADCK5, DNAH17, HERC6, TUBGCP6, SHROOM1, INF2, PRDM2, TLCD1, OAS1, ANGEL1, TMEM191C, CLEC16A, MED15, TRIO, AHI1, DTX3L, MGRN1, PHLDA1, ACTG1, NFKBIZ, BUD23, IFI27, USP45, SLC26A7, USP15, EPPK1, DENND4B, GTPBP4, PIP4K2C, LRCOL1, CATSPERG, THSD1, AVIL, ITGA9, NBPF4, UBE2L6, TLDC2, TMEM175, ZC2HC1C, CTTN, FOSL1, SYTL2, D2HGDH, STRIP2, MT-CO1, CPSF1, CDK5R1, TMEM50B, TMPRSS5, NPLOC4, CCDC13, LCAT, AGAP6, BATF2, ANAPC5, COL7A1, FCHO2, WHAMM, GRIN3B, KLHDC4, QTMAN, ADAMTS7, LGALS3BP, ATP13A1, SZT2, FAM111A, WHRN, AGO3, IGSF10, MT-ND6, ULK3, CCNL2, GFOD1, MIGA2, MAPK13, UEVLD, CCDC17, TPCN1, CSTF3, H3C14, IFITM1, IFIT1, ASPRV1, CHN1, FBF1, SGSH, GOLGA1, KDM4D, FBXL17, DDR2, PNPT1, GASK1B, LAT2, PDLIM7, AIFM2, RELT, ARFGAP1, MAST2, TONSL, LIG4, USP6, GALNT10, MLXIP, CYP26B1, PLSCR1, GUCA1B, CAMTA2, AGAP9, SLC25A34, IRF9, LMF2, SNX29, CHFR, LRRN2, TRIM25, BST2, ANKRD65, SETD1B, SP110, H4C14, RBM6, ATAD3B, HYI, GOLT1A, PCDHB5, LARGE1, FBXL18, ATXN7L1, QRICH2, NEXN, DYRK4, MYH3, CASP7, HECTD4, NAPB, NPR3, TRIM22, NOXO1, PLGLB1, LGR5, ZNF276, ADCY5, GPAA1, ARL16, MT-ND3, PPP2R3B, MT-ND2, EPHX3, MAPT, NEIL1, DMWD, DESI1, LIME1, NPIPA8, ZNF83, RETSAT, SPTBN2, CNBD2, DDAH1, COQ10B, TMEM45A, ESR2, TTLL3, RECQL4, LTB4R2, GRIN2C, ZNF654, HELZ2, DHX58, NAAA, CHRNA10, EIF2AK2, ATP9A, STARD9, CLEC3A, HMOX2, ANKFY1, TSC2, RSAD2, NPIPA7, WTIP, DNAI3, SS18L1, RFTN2, PCDHGC5, TSPEAR, USP18, PDE4C, SUSD6, GET4, TIMM23B, RGPD1, CEL, ACADVL, SENP5, CEACAM1, ZC3HAV1, NPIPA6, CA14, HYPK, BICDL1, TAOK2, MAPK8IP3, SNTB2, STAT2, MYH7B, CDHR5, MT-CO3, HGSNAT, NNAT, TBX19, NIM1K, BRICD5, PACS2, TPM2, JUN, OAS2, B3GAT3, IFITM3, ARMH1, TIAM2, PTPRM, PCDHGC4, MRPS6, B2M, STAT3, WDR62, OTUD3, LEAP2, CALML6, GP6, DCAF4L1, GCNA, FAM193B, PPP6R2, LGI4, PSTPIP2, UVSSA, EPB41L5, SPATS2L, CDK11A, ATP2A1, HFE, ADAT1, ZNF547, ZNF354A, AGAP4, H3C15, ZC3H12D, RTL10, RPS6KL1, UBAP1L, CCNP, CENPV, PM20D2, DRD4, RIC8B, CHST7, ADAM32, LY6E, LARP4, KRT17

Column: pntd.0014593.s005.xlsx-MOI_1_0_UP-OROV1_Only
Genes (526): ATP13A3, MRI1, C22orf23, LAMP1, ADAMTS13, BTBD19, LSR, CFAP70, VAMP5, PLCB3, TMC1, KCNS1, DCST2, HSD3B7, DHX30, ASL, SLC15A2, FERMT2, GNL2, KLF7, P4HA2, TAF12, INTS15, GCNT3, PYROXD2, PSME3, GABRQ, HBEGF, C12orf75, IMMP2L, SNX19, COMMD1, LOC102723451, GPRASP2, GOLGA8R, PGAM5, CTU2, MEGF6, GRIPAP1, NEU1, COL5A2, CYCS, SLC22A13, DGKQ, DNAJC1, DUS1L, RAPSN, ACSL5, GOLGA6B, RC3H2, RNF216, GAMT, ACTN4, PCDH17, NUP188, PAPPA2, MPV17L2, CLN8, PGBD4, CABIN1, GP1BA, ATP6V1D, KCTD5, B4GALT7, YBX1, INAFM2, TG, IL13RA1, CFAP44, GAA, BRI3BP, P4HA3, APOLD1, FNDC8, HSPA4L, ULK2, CLEC18A, DNAH10, WDR7, KIAA1614, TUFT1, NDOR1, UCK1, CLEC2D, RASA4B, H2BC5, ZNF774, NUAK2, HIGD1A, ZDHHC7, ZDHHC14, FAM171B, ADGRB2, CHI3L2, AHNAK2, ADAM11, STX3, MAPK1, NOMO3, SCNN1D, GOLGA6A, DNASE1, ZNF513, HTT, PHYH, CLPTM1L, IRAK4, CTSZ, SLC2A13, CYP1A1, DYNLT4, MIB2, PLCXD2, FARSB, GLIPR2, ZC3H18, ELMOD3, SURF1, ITGB1BP2, NUTM2F, POMT1, GOLM1, HYOU1, GPR137C, CNN2, MAN2B1, MORN1, GPR3, DDIAS, TAPBPL, TP53INP2, ALDH8A1, ADCY6, PRRT3, VCL, LDB1, ZNF846, CARD14, SGK2, DHRS11, KMO, RNF24, PTCH2, MAP1S, ARR3, ZNF816, SIPA1L3, KRCC1, RSRP1, TMEM179B, LETM2, FRMD8, LBX2, TUBG1, PTAFR, TMEM181, DNAJB2, PUSL1, IRGQ, TERF2, KPNA4, CDH24, PRMT7, LRP10, ASCC3, TIMP2, PKN1, LRRC37A2, PHRF1, ZNF25, MPC1, SLC41A1, ZNF730, DLG4, MTNAP1, LNX2, H2BC18, PLCD4, PLPBP, SPOCD1, DZIP3, NUP93, RWDD2B, LMBRD2, TOB1, DLX2, PCNX3, DHX29, REM2, TTC7A, KCTD16, PYGB, AKAP17A, TRAPPC9, PEA15, MSTN, CSRP1, APLF, IPO13, FBXW8, MAPK8IP2, EPHX1, PITHD1, SERPINI1, GNS, IMPG2, ZNF598, NT5DC2, DCHS1, MYBL1, DNAJC3, DNAJB11, ADPRHL1, CARD9, MYO15A, HERC2, GOLGA8N, SMG6, OPN3, ATP6V0B, GRID2, MYL9, CELF2, TEKT2, POU4F1, POLQ, NOMO1, PLCG2, SAP30BP, PTK2B, LRRC24, CLEC18C, CABLES2, GPATCH2L, SLC9A1, GGT1, PPP1R12C, CYP2C9, SDHA, LDLRAD4, SRGAP3, LOC124900193, ABHD3, RAB6B, NOLC1, ABCF2, UBAP2, TRIM35, TTL, AGRN, NSF, GOLGA8Q, LACC1, MYO6, FBXW4, SIL1, SPTY2D1, RHBDD2, CASS4, ATE1, HLA-DMB, OSTM1, SLC35D2, CTNNAL1, PCSK7, AMN, C1orf162, KRABD5, CBARP, SFN, NFASC, KIAA2013, ARHGEF28, KLHDC7A, ZNF35, ANXA4, PPP1R37, XPC, MORC2, GDF5, NADSYN1, GPX3, NOMO2, GOLGA6D, APLP1, MICALL2, COG1, PGAP6, TYK2, KLHL18, DDN, FAM222A, SLX4, MAP1A, NDUFAF3, DBNL, TP53I3, SOX15, RAB22A, MICAL3, CPSF4L, H2AC11, NSG2, TNK1, ZYX, LAD1, TAPBP, HSD17B1, SEC61A2, PSPN, MGAT4B, IMPG1, ABHD15, HSPH1, ATP6V0D1, ZSWIM9, MARVELD3, CHRNA7, LGALS9, CLSTN2, BAZ1A, RIPK1, BICD2, LMO7, CDC42BPB, OGFRL1, TBC1D13, LLPH, UXS1, NPR2, COL5A1, NOC2L, RFT1, KATNIP, JMJD8, TNFRSF10C, NPIPB9, FAM76A, PLEKHM1, CCDC92, SLC52A2, TXNRD2, ITFG1, ATP6V1E1, GUSB, EIF2S1, TNFSF13B, PLEKHM2, MYCBPAP, SMPD1, RSU1, ABCC1, MOV10, GNA11, ESPN, PIK3R3, GOLGA8O, ALS2, GGACT, APOA1, SPOUT1, CERS5, SLC25A28, UNC79, GADD45A, TSSK6, TYW5, ARHGEF17, BCAR1, ERI2, HIC1, FAT1, ZNF337, TCP11L1, MLEC, CD160, SPSB2, DENND1A, PGRMC1, C11orf24, AMMECR1, ERP44, TMEM229B, MSANTD1, TRMT9B, SLC25A33, OSBP2, LETM1, UQCRHL, MAGT1, EI24, FAM234A, PSMD1, RANBP10, CFP, CMC2, CYP27A1, MCAM, MTOR, ELL, MCC, TAF3, BOLA3, DNASE1L1, RHOBTB2, SBF1, SIK3, RILPL1, SPDYE10, PDIA4, H4C8, HAUS5, AOC3, KLLN, DDX19A, TAF13, TMEM150A, CLCN4, C2orf76, DCUN1D2, LRRC17, USP50, MYL12A, KLHL26, TMEM129, BLOC1S2, GDF7, RNF123, TTC21A, PCYOX1L, GPR143, PITPNM1, AP4E1, AK3, CDC42EP3, ZNF596, SUGP1, CRAMP1, FDXR, SLC18A2, BCO2, RABL2A, ZNF557, CBFB, RNF212B, MYO15B, RIT1, ALOX12, DACT1, ALKAL2, JAM2, TMEM192, CORIN, CARD10, KCNA7, ABCC10, GINS4, RGL4, CFAP53, MORC4, APPBP2, NPIPB6, NDUFAF1, SCFD1, BOP1, CST3, CLIP3, ADPGK, BTG2, YBX3, VPS16, CD109, PMAIP1, SDF4, DPP7, SERTAD1, NEURL4, THAP12, PGS1, ATG16L1, CFLAR, CUL9, STK38, RASGRP3, MAP4K1, POPDC1, NRBP2, SLC25A18, PCDH19, RBM45, SLC27A4, BDNF, NME2, PRADC1, ACTN1, FGF7, MCM8, KIF1C, ATP6V0A2, FBXO48, GGA3, HEXB, CIDEB, NRDC, B4GALT4, RIN1, WAS, ASB16, PGP, DEF8, GUCY2C, CPT2, BOC, FLII, TEX29, GNMT, PIEZO1, H3C12, PSMD6, SYNE4, CCS, WDR31, LRRC41, MT-ATP6, FAM120B, EIF2B3

Column: pntd.0014593.s005.xlsx-MOI_1_0_UP-OROV2_Only
Genes (137): VIL1, DDX39B, C20orf204, LINS1, PLAC8L1, CORO6, CACNA1C, SULF2, DCLRE1C, CABYR, C2orf66, URB1, PHF11, OSBPL7, ITIH2, ENGASE, NME3, TAF7L, ELK4, MN1, PRSS53, GPR25, FASTKD1, TRIM21, HES4, EMILIN3, NFIA, BSN, SYNGAP1, DYNLT2B, ZBTB3, RDH13, NPIPB4, SLC38A6, NPIPB5, KANSL1L, TNFRSF25, PJVK, LRRC56, VPS13A, PARD6G, ECD, PNPLA7, KCNE4, MPIG6B, RASA2, CRABP2, C20orf144, RHBDL1, IFNL1, PDZD2, TYW1B, LMNTD2, RPS6KC1, TRPM4, LAMA5, ADAT2, BRD9, BRIP1, SCUBE2, P2RX2, PCDHGC3, CLEC20A, TLX2, ST3GAL3, LAG3, ACTC1, PRKCE, KIFC2, PAXBP1, CDK10, TMTC2, NKTR, UBXN11, SBSPON, FOXH1, NHSL1, ACVR1C, BCDIN3D, AMY2B, CCDC57, NPIPB12, COCH, TMEM63A, FLRT1, HGS, GOLGA8B, MICAL1, APOL6, PARP6, ZNF862, TLR3, STAC3, MTMR7, SCAI, STX1A, SLC9A8, PGGHG, MX2, ZNF121, RRAD, TMEM268, EGR1, RASL11A, SKOR1, ANO8, NLRC3, IFNL3, APBB3, JMJD7-PLA2G4B, APOBEC3F, ZNF814, IFI44L, MAMDC4, ANGEL2, WNT2B, CLCN2, DNAJA4, OGFR, FANCC, F5, OTOF, SMYD4, BTAF1, NPIPB3, NPIPB2, OASL, TRIM56, PLIN4, TGFB3, GTPBP3, ADARB1, NMB, KCNJ14, RNF121, RBM25, RABGEF1

Column: pntd.0014593.s005.xlsx-MOI_1_0_DOWN-Common
Genes (276): MGAT3, PBX1, NFE2L3, CECR2, PMM1, CNPY4, POP7, IL17RD, PLIN2, TPI1, NAV2, SYNPO, CA12, FIGNL2, CORO2A, TRMO, SLC6A9, SLC2A1, PTBP1, MED1, CTH, ASS1, INAVA, SEMA4C, IPO7, HNRNPA1L3, KCNE3, CCNB2, MVK, CNOT8, TLE3, QPRT, THG1L, INSIG1, GSE1, SH3GL3, ARSK, NCAPH, TMEM97, HMGB2, AURKB, SCN8A, PABPC1, THSD7A, AKNA, EPN3, CCNG2, GAS1, SLC6A19, DAB2, ASNS, SLC35E2B, MEX3A, RSL24D1, EP300, KIF3C, MMAB, CERS4, DEPP1, EIF4B, SNAPC2, SCD, ACLY, YARS1, LIN28A, MCM7, TP63, MARCKS, CXXC5, CRACDL, DTX4, CEBPA, RXRA, PSAT1, NLRP7, MIDEAS, SNX10, BFAR, ZNF740, NUCKS1, PRR9, PLK1, TOMM20, HERPUD1, IGF2BP1, DOP1B, PKHD1, JADE2, ITGB4, RASGRP2, PBXIP1, DDIT4, BNIP3L, MGA, TET3, LRRC3, VAV3, PSRC1, FABP7, KIAA1143, SRSF3, PEG3, MEX3C, ECSIT, NCOA4, KANK4, DAPK1, TGIF2, NASP, NCAPD2, RCC2, RXRB, HMGCR, PGD, SLC2A3, FST, SLC7A11, BMF, GARS1, IARS1, CD24, SACK1D, GALM, HNRNPA1, IDH1, SHMT2, HAVCR1, VTCN1, FDFT1, RBMX, STC1, SLC2A14, ERRFI1, HSPA13, SNX12, MAP2K6, LPIN1, KIF20A, NONO, EIF4EBP1, CACNA1I, TCF7L2, RGL1, SMPDL3A, FUT8, DENND4A, SYS1, SLC38A2, SAYSD1, FUT4, PCBP1, PTCH1, CGN, ULK1, BCAT1, KAT2B, ATF4, RCC1, PIM1, MPST, ATXN7L3B, NXPH3, MITF, CAMLG, FXR1, RBBP8NL, TMDD1, GATA6, KLHDC3, STC2, CDC25C, DAB2IP, REPIN1, MAGEF1, SREBF2, PLEKHA2, HNRNPA1L2, ATF7IP, FDPS, ARMCX2, HMGCS1, ACVR2B, PHLDB2, TRIB3, DCAF7, MCM3, SERPINE1, XPOT, LAYN, JARID2, SMTNL2, PHGDH, SPOP, SQLE, KLHL24, DHX40, HDGF, TFAP2C, CENPF, AURKA, CTDSP2, LDLR, ARHGAP18, WNT3, EMP2, TRIM71, ST6GALNAC2, JDP2, PITPNC1, KHDRBS1, SHISA5, KRT19, ZFHX3, FUT1, IGBP1, HPDL, MSMO1, CARS1, ADM2, DNMT3L, PMP22, SOX4, ECI2, MEAK7, SLC1A5, TARS1, WWTR1, IFRD1, HNRNPA2B1, KDM3B, DDB1, DHCR7, MTHFD2, DLG3, CITED2, MID1IP1, PEG10, ANKRD24, RAB17, PRSS8, EGLN3, THRAP3, B4GALT1, NPEPPS, SLC38A1, STON1, EEF2, MYCT1, ZNF395, TCAF1, PDE4DIP, ZNF581, ST6GAL1, CNTNAP2, DSP, CYP2S1, ANP32B, RAD21, AARS1, ESPL1, NFATC2, LMO4, PCK2, KAT5, BCOR, AIF1L, ZNF318, CHRAC1, ZFP42, APEX1, AZIN1, PALM3, MSX2, FADS1, PPP2R5A, GMEB2

Column: pntd.0014593.s005.xlsx-MOI_1_0_DOWN-OROV1_Only
Genes (541): RBM7, CHD1, RFX1, CTCF, WDSUB1, ASXL1, PPFIA3, TMEM125, DCAF16, NBN, DAZAP2, TMCC3, TRIP10, EGLN1, TCP11L2, WARS2, PIGC, BCL9, PYCR1, TXNRD1, PITX1, EGFR, SALL4, CLEC7A, BTF3L4, ARHGAP12, TESMIN, B3GNT2, NFKBIL1, DCUN1D5, CILK1, SLC7A2, HK2, ARHGEF39, ALKBH8, RAB3GAP1, SPART, ACTMAP, STAG2, CALCOCO2, ARHGAP11A, CAV1, DELE1, RHPN2, EFHD1, SETD5, FNBP1L, BMP4, MKRN3, GMEB1, MCRIP2, PUM1, RGS3, CHMP1B, APH1B, DNMT3A, TBL1XR1, PEDS1, CSRP2, TFDP2, EZR, WIPF2, DCTN6, NBR1, PFKFB4, RNASEH2C, SNX18, PSIP1, PPP6R3, LETMD1, WNT7A, BEST1, MRPS18B, PPP1R3D, SLC35H1, CSDE1, DCP2, EFNA1, FOS, TMEM53, ZNF207, ULBP1, SH3BP5, PIK3CD, MRPL54, SLC25A6, NR2F2, ROR2, RBM5, LTAP1, PABPC4, REST, PLK4, RNF10, RNF113A, TRAF4, ZNF84, PNRC2, ZNF605, NDUFA1, CDKN1B, ZBED1, ZNF322, C6orf62, CTDSP1, CLIC3, ZNF143, MAP2K7, MRFAP1, XBP1, UCK2, TMEM39B, DENND4C, RNF220, FAXDC2, TEF, UBC, ST3GAL5, RFWD3, NBPF1, GRM4, ZNF765, ELOVL6, ARHGAP19, TUBB, IRF2BP2, TNFSF10, HAX1, PHF23, RAB40B, PANK3, LHFPL2, CDC7, JRK, AEBP2, ENO1, MAZ, NFIL3, LOC124905564, KDM6B, SELENOI, ZNF334, PAFAH1B2, SPAG7, MTUS1, DARS1, EMSY, SLC43A1, BTBD3, MYOD1, DEPDC1, ZBTB22, DDX6, JMY, KLF3, RIF1, RBM12B, ATF2, AKT1S1, PRC1, HNRNPD, HNRNPR, LSM11, PPFIBP2, PPARG, AIP, FAM13A, PNRC1, CHD6, EXPH5, PGLS, TJP3, NAB2, DDA1, ZFP91, FAM178B, CLIC1, ARF6, FANCE, PRMT2, ZNF33A, BTG1, JUND, BCAT2, RAB25, SMARCA1, DCAF1, UBE2C, MTPAP, ASXL3, TGIF1, EXOSC5, RABGGTB, KCTD7, RAB3D, CCDC120, PDE4D, TBL2, ZNF33B, RNF44, PWP1, LARP7, APBB1IP, SIN3A, KRAS, LMNB1, SHMT1, USP22, PEF1, SFMBT1, CCNA2, KLHL9, CDC5L, MIS18BP1, CCDC174, ARHGAP29, HMGB3, ING3, PCDHGB1, SHPRH, UBL4A, TMT1A, CDCA4, TMEM69, NKAPD1, SLCO1A2, CKAP2L, DOK4, SH3BP2, MMP11, ZNF608, CAT, EEF1A1, TRIM2, NET1, TLE1, MDC1, SLC40A1, DLX3, PDK1, COMTD1, FOXN3, CNGB1, THRA, MOB3A, EDA2R, SPIN1, TET2, TFAP4, ST3GAL1, PITX2, HAUS4, ARAF, CCNG1, TNIP1, CCNI, FUBP1, EIF1, TIA1, GNE, STRN, ZNF780A, CDCA3, LRRC8E, MRPL48, CKAP5, SACK1B, TMEM60, ZNF813, ARL4C, SYMPK, ZNF217, PCDHA11, TRIQK, NDUFS2, SPIN4, RFXAP, MET, SNRPA, ACTR6, DBN1, PRR36, KLF5, LAMTOR4, RABL3, HAUS8, CHTOP, ADNP, GDF6, ZSCAN2, ANP32E, DENND5A, BROX, PARPBP, NOP53, ARPP19, HEY1, GOLPH3L, AP5S1, ZNF518A, BBIP1, SLC16A4, DEPTOR, ZNF787, MORF4L1, FZD5, ATF7, ZNF507, MXI1, YPEL5, GOLPH3, KLF15, SINHCAF, CRYBA2, GPD1L, PYM1, MBTD1, HNRNPDL, TAF1D, SP1, GSDME, RETREG2, SP3, SUV39H1, HNRNPUL1, ZMYM3, GRB10, MYADM, TRIM33, FAM184A, SMC3, SSBP3, YPEL2, SFT2D2, FADD, BRWD1, ZNF738, BTBD7, CAAP1, NOB1, TRIM59, HEMK2, SRSF1, PLCXD1, NUBP1, ZBTB40, CNTRL, TOP2A, NEURL1, PMPCB, ELF2, TRIM6, ZMYND8, SH2B2, TBC1D17, NBPF3, TRAK1, RPUSD4, SGCE, DLL1, SMC4, MACO1, MED8, ASB8, SREBF1, SKIC3, MRPS27, DPPA3, ZNF212, GNA12, FAM117B, DCTN4, CCDC102A, LDHA, ECHDC2, AFF1, HNRNPA3, CDC27, ZNF692, ESRP1, ZBTB33, WEE1, THOC6, VLDLR, KIF12, MSL3, SNX5, HJURP, SNX9, HILPDA, SEMA6A, DNAJB12, HACL2, MBNL3, PUM2, SRRM3, GM2A, MSL2, KRIT1, IKZF2, KRT8, SERINC3, HIGD2A, STARD4, RTKN, RASGRF1, NRIP1, MCTS2, SMARCD1, PRSS16, RBM23, RASGRF2, ZC3H12B, MARF1, SLC25A38, COMMD9, HCFC1R1, PHACTR1, CNOT6L, ANKZF1, AHDC1, COQ7, PBX2, YEATS4, DPF3, ETAA1, HNRNPA0, HMBS, SETDB1, CRB3, WDR48, ZNF511, LSM14A, FSTL3, TPX2, CDT1, INCENP, ZNF385A, FBRS, TMEM18, RNF41, SLC2A4, CENPA, TOR1AIP2, BNIP3, ZBED6, RNF181, ZNRF1, LBR, HNRNPF, GJB7, TRMT10A, RBL1, PRP4K, G2E3, RGS16, HNRNPK, CNOT7, NEURL3, HCFC1, QKI, DUSP5, PRUNE1, PGK1, SMNDC1, SLC11A2, HNRNPU, ZNF776, SMIM7, PTCHD4, MCRS1, LOC728743, ZFP62, SLC29A2, RBM47, RAB20, SRI, GSTZ1, BUB1B, ZBTB26, AASDH, LTBP4, SASS6, ERVW-1, RNF26, CAB39L, GAS2L3, CBLB, CCR7, EIF2A, CPZ, CCDC12, FTH1, NDRG3, ZNF274, ATP6V1G2, BARD1, ASPM, PHF6, OTUD4, SNX13, USP13, INSIG2, ZNF587B, MARS1, METTL4, ZNF248, MRE11, MID1, CREBZF, KIF11, TECR, BNIP2, PPP4R3A, KNSTRN, CCDC71, PRPF38B, PPP1CC, LHFPL6, FHL2, PHF3, OGFOD3, FCHO1, DMAC2, PTBP3, CBX1, GPX8, SPTLC3, RAP2C, SYNE3, KDM3A, CNOT1, MPDZ, EIF3A, RREB1, TTK, RBMXL1, JADE1, SMG9, SMAGP, NUSAP1

Column: pntd.0014593.s005.xlsx-MOI_1_0_DOWN-OROV2_Only
Genes (55): NEMP2, HDAC5, C1orf21, JAM3, IDI1, FBN2, LAMC1, TNIK, ADGRL2, H1-0, YPEL3, LAMB1, SPTBN1, RILPL2, TMEM9, SEPTIN10, SYNE1, TSKU, IL6ST, RTN2, DBNDD1, LRP1, KDM4A, TRIML1, USP51, H1-10, SSH3, SMARCA2, MARCKSL1, ITGA6, YAP1, MXD4, CTSV, SORL1, POLR1D, ADAMTS9, PRR11, LTBP1, FOXM1, NIPSNAP1, TSPYL4, EPHB3, NID1, LAMA1, STMN1, C8orf58, CALD1, ATP11C, BEX2, FERMT1, MKI67, SLC25A23, CSF1R, SARAF, GADD45G

Column: pntd.0014593.s006.xlsx-0_1_UP-Common
Genes (1144): ST8SIA5, FOXD4L1, STARD8, EML6, SYNJ1, TMEM191B, RICTOR, LMF2, INTS1, ELOVL7, SLC22A14, NPIPB3, STRIP2, IL11RA, HERC6, H4C15, ACTC1, EHMT1, H3C15, ZNF251, INTS11, MROH1, SPPL2B, IDNK, RNF123, POMT1, MT-CO3, PTPRM, ANKRD10, RPS18, HHIP, TRAPPC12, LASP1NB, USP18, RSAD2, MAPK12, CORO6, DPP7, CAPN12, GCNA, NPIPA6, NRP2, ZNF580, CABYR, QTMAN, TAF3, AMN, EPS8L2, MTOR, XPNPEP3, CEP170B, KNTC1, CCDC17, SLC25A18, MED12L, NHSL1, RPS2, CLSPN, PKD1, SBF1, CLEC2D, GGT7, ATP9A, ALDH8A1, SDHAF4, NKTR, PRKAR2B, NLGN3, FBXO36, GP1BA, AOC3, SLC67A1, CUL7, IRF7, FRYL, LSS, PNPT1, DOC2A, MPND, ADAT1, IFIT3, PCNX3, PSPN, MACF1, RPS3, SLC9A3, UNC79, DNAAF9, RFX3, IFNL1, MPHOSPH8, PTCH2, UBE3B, ACVR1C, USP6, VPS13D, RHOF, POLH, KLC1, SHISA4, NYNRIN, C1orf116, SLC25A25, DIP2A, PROX2, ZNF814, DNASE1, GOLGA8B, PLCE1, PHRF1, CEL, RUFY3, ZC3HAV1, SCG5, LINC02798, ATP2A1, NEXN, RPL11, RPS19, ADPRHL1, SSTR2, LIMD1, TSPEAR, PASK, PRRT3, NBPF4, PIEZO1, COL4A5, FBLL1, GALNT11, TNFRSF13C, BMP2, RPL28, LDLRAD4, CDH24, PEX1, ZYX, IFITM3, TRPV1, FAM193A, DHX58, HIP1R, MYO19, AIFM2, ZNF721, TRIM25, BANP, MSTO1, KMT2B, SZT2, TP53AIP1, RAPSN, KCTD13, SH2B1, SNTB2, YBX1, SNAPC4, LAT2, CLASP2, WNK4, PHYKPL, CCDC62, ARFGAP1, RGPD2, KCNC3, HYPK, CACNA1C, RIMKLB, PAQR6, PLXNA2, IFIT1, CRELD2, CREBRF, RERE, C2CD3, AGO3, TLCD1, NXF1, LSMEM1, TRAP1, HOMER2, QSOX2, UVRAG, MOV10, VASN, LRIG1, GRIP1, NCLN, TRPM7, STK36, EEF1B2, H4C8, LOX, SGSH, LTB4R, KLHL29, SH2D5, CCDC13, NPW, UCN, GNAQ, TECTA, RUSC2, DNASE1L2, RPS21, NUFIP2, NADSYN1, GOLGA8R, ZNF425, VPS53, LGALS3BP, PKDREJ, SAXO4, ABCA7, ANKH, VPS9D1, TAF1C, AKAP13, RAB42, SNX29, SPON1, RPAP2, SP110, ELK4, PRMT7, TUFT1, DISC1, FBXW8, GLCCI1, HSPA2, EEFSEC, ST3GAL3, BOP1, RABL2B, ASAP1, CHFR, PANK2, LMNTD2, CFAP43, KLHL11, VPS13A, MTHFR, KRABD5, THSD1, ARHGAP26, MAP4K5, PSME4, ZNF83, RALGAPA1, LIN52, PSMC3IP, NPIPB4, SCAI, MTA1, HYI, CASS4, TPM2, SIM2, AP4E1, SEMA3A, SLC6A13, RNF207, SCAND3, CLEC16A, MT-ATP8, CDK5R1, RPL9, FAM193B, AGRN, GALNT10, GPC1, SLC5A12, TEKT2, PLCB3, MATN4, TRIM22, PDZD2, APBB2, NEURL4, PTPRG, RNF213, PYROXD2, NPIPB5, DRP2, SENP5, RASA2, HEXIM1, DNASE1L1, NPIPB6, KDM4D, DDX60, NPIPB12, PPP2R3B, DMXL2, PXK, ADAMTSL4, UCKL1, TMTC2, ATR, RPL27, UBR1, DNHD1, ARMH1, SEMA4D, IFI6, RFT1, SLC35D2, NFKBIZ, CNBD2, CCDC14, C2orf66, DOT1L, KCNJ15, SPTBN5, ENTPD5, MAN2C1, TENM3, MT-ND4, MAST4, GBP1, BBS10, ABCC6, BST1, RANBP10, HDAC4, SLC25A22, SLC27A4, ASCC3, GOLGA8Q, NRBP2, MCC, PARD3, WDR37, AKAP8L, RABGEF1, TEP1, MSI2, KCNH5, LARGE1, CSPG5, ITSN1, PIK3IP1, PLPP5, INF2, SPIDR, AFG1L, WWC1, KLHL28, MGRN1, RIGI, NAIP, TMEM144, TAPBPL, PTPN23, UBAP2, ENTPD4, PKD2, FBN1, PIK3R3, SETBP1, AVIL, FBXO48, ARK2N, PLXDC1, MYO1D, MT-ND4L, APOLD1, SIDT2, SYNGAP1, CAMTA2, HECTD4, RPL13, PPP1R12C, SH3D19, DRC1, TRIM73, PAXBP1, MYH7B, ELMO1, TMEM236, NRDC, CKMT2, TMEM120B, LTB4R2, B3GAT3, EIF2AK2, MEGF8, ZC3H12C, PEAK1, BTLA, DMXL1, HERC2, SUGP2, ITGA1, SLC2A9, NUP210, NAAA, TMEM272, CCS, PIDD1, TRIM74, FRMD8, SMIM14, BPHL, ANXA2R, ZNF707, NPLOC4, NADK, CSTF3, SHROOM1, REC8, L3MBTL1, UBR4, UBE2L6, ACADVL, GOLT1A, KLC3, POLR2A, COL27A1, ATE1, ZNF117, POLQ, DIAPH3, ERCC2, CLASP1, UBE2G2, NRF1, TRIO, OAS1, ARL16, SLC29A4, IFIT2, BMPR2, FBXW7, LRP8, DNAJA4, KIFC2, CENPT, MT-CO1, SPAG9, ZDHHC14, HES4, SETD1B, FNDC3B, FBXO10, CLEC3A, TYK2, SRGAP2, SCAP, ATP13A1, RPL18A, SLC22A17, RTL10, MTMR7, RPS13, DMWD, ANGEL1, CDC42BPA, IGSF1, ADCY5, SMG6, H6PD, GON4L, RNF24, WHRN, PRSS53, PPP6R2, EP400, SPOCK2, DMPK, NPIPA5, PLEKHH1, CA14, SLC38A12, EPHX1, LETM2, MAP2K2, PABPC1L, SLC15A3, NUP188, DYNC1LI2, CALML6, TRAPPC5, CCL5, ERMARD, DNAJB4, CMIP, BICD1, RHOT2, LIME1, PKP4, DCHS1, BTAF1, FBXL2, SURF1, STAT2, LRRC41, PHKG1, TMEM259, CACNB2, PLAU, LDLRAD2, SEC31B, CD160, MYCBP2, AP3B2, SPATA32, TPCN1, TLX3, PRKCA, PDS5A, VCX3B, CLCN7, PAPSS2, GGACT, PYGM, ACHE, MYO9B, SYCP2, SLC25A34, SERINC2, PTGES2, FAM229A, PSKH1, SLC38A10, KCND1, GGA3, ALOX12, TNXB, STARD9, ACAP3, ISG20, PSEN2, PRICKLE1, PFKFB2, AHCTF1, ADHFE1, NPIPB13, SIK3, RPL27A, SPATS1, RNF216, RASAL2, SLC9A8, SLC16A8, TSNAXIP1, USP34, RWDD2B, HSH2D, TMC1, ANO8, NEK8, TTC7A, SIN3B, SHANK2, TTLL3, RAD54L2, TMEM191C, LRRN4, CLUL1, LRRN2, C17orf107, RBM6, PTK2B, DENND1A, KATNIP, ATM, LRWD1, MON2, ASH1L, KIF13B, PLEKHO1, DGKD, NCOA3, IFFO1, EVL, PGP, POTEE, VCL, PKD1L3, RAP1GAP2, INTU, DDX39B, ORAI2, CATSPERG, UBOX5, PHLDA1, WDR27, RNF31, MYBL1, KLHDC4, NEIL1, MICALL2, LRRC37A3, MPRIP, RPS7, XYLT1, PLSCR1, C1orf216, QTRT1, PMS2, SULF2, ABHD3, GAK, MAPK8IP2, BRICD5, RPL32, C1orf162, MT-ATP6, D2HGDH, CHRNA10, GOLGA8N, LCAT, CRY1, LY6G5B, LGSN, KMO, CLOCK, ASB16, RABL6, FMNL2, KCNE4, GTF2IRD2B, PARP9, PGGHG, RPS16, SYNM, HERC5, MT-ND1, CRY2, CARS2, CSRNP2, DDN, ARHGAP35, EIF5B, DIP2C, NNAT, SPRN, UBA7, RPL12, DRC8, STIL, CFAP53, RANBP17, GPCPD1, GNG13, PARP14, PUS10, DNAJC25, RGL3, OAS3, ARHGAP17, RGL4, AMMECR1, TMEM181, ACTG1, COLEC11, LYST, CHRM3, ZC2HC1C, RBM33, SLC15A2, SUGP1, RPS20, CARF, LEAP2, ZAR1L, RPL18, HIVEP2, TAOK1, TRIM45, CLDN9, RIPK1, RPS4X, LIG4, SLC13A3, RABL2A, AGAP1, PDZK1, IFIH1, SLC22A1, NCBP3, SLC2A13, SLC17A8, MRTFA, CDHR5, PCDHGC3, RALGPS1, GOLGA1, PDE5A, TNRC18, RETSAT, CORIN, ARHGEF17, DOCK4, FOXD4L6, AKAP17A, PDLIM7, CAPN2, FRMD5, TONSL, CHN1, MYO15B, CATSPERE, ISG15, TEX29, CYB5D2, KCNS1, CERS5, TIMM23B, MED15, ANAPC5, EFCAB13, CABIN1, PCDHGC5, CLEC20A, PSD4, NISCH, NEB, RAD54L, CHD9, MCCC2, FHIP1B, SIPA1L1, RPL37A, HAUS5, PCDHB5, MSANTD1, PARD6G, FAM151B, R3HCC1L, ADAM11, NPIPA9, RALGAPA2, MTG1, PMAIP1, DRD4, TBX19, NUP214, NOXO1, SGK2, CASP8, FLRT1, ITGA9, SFT2D3, MT-ND6, DGAT1, IL3RA, MAP3K5, FLCN, ZNFX1, NBEAL2, TIAM2, IL18BP, ARHGAP31, LEPR, CMPK2, PPP1R12B, ZSWIM8, ACACA, AGAP9, ANXA4, DYNC1H1, MASP2, SAMD8, TLCD2, CCDC57, NSUN6, RECQL4, ADAM23, INPP4A, EHBP1, TBC1D8, NDOR1, NPIPA7, NAA35, MT-CYB, FLNA, SELPLG, TOP6BL, MELTF, LRRC14, ZNF185, TARBP1, ATAD3A, HYDIN, UVSSA, RPL37, PGAP6, GPR83, COL7A1, PCYOX1L, HIPK1, C22orf23, IGSF10, TXNRD2, WNK1, MIB2, ITPR1, SS18L1, USP49, ZFYVE27, ADCK5, XPO6, TOM1L2, ATG4B, CTC1, HGS, KIAA1958, ZC3H12D, CEP120, JMJD1C, TMEM50B, FAM120B, IRF1, EPPK1, APOA1, MAMDC4, PIAS1, HNF4G, SMG1, ZBTB34, ATG16L2, TRIM26, LRP5, NLRP12, RPSA, RNF32, PLXNB1, H4C14, INPP1, TMEM175, ZKSCAN1, ZNF91, MT-ND3, RNF166, GAA, GARIN1A, SLC4A7, RAB40AL, FGF7, TSC2, DRC2, DZIP3, DOCK5, CLTCL1, TRPM4, BIRC6, WNK2, KAT2A, GRIPAP1, GPR25, PAQR8, GPATCH2L, RHOBTB2, ATXN7L1, ANKFY1, SIRT5, ZNF410, KDM4C, C3orf62, HEATR5A, NPIPA8, FRMD4A, NPIPA1, ASPRV1, MGAT4B, UBXN11, SGPP2, QRICH2, MYH3, PCDHGC4, CAPN15, TSSK3, ZDHHC11, PACS2, FANCA, PIGG, RPS6KL1, RPLP2, UBAP1L, DYRK4, MNMIP1, ADRA2A, SAMD9, NLRC4, FBF1, NINL, BIN2, MCM8, DDX60L, IVD, CUX1, SNX19, MAPK8IP3, CLPTM1L, MORC2, CRYGS, IFIT5, GFI1, GPHN, TTPAL, CIRBP, PROCA1, SMYD4, HACD4, ADGRL3, RFTN2, REV3L, RPL3, BLTP1, RC3H1, NFAT5, ADAMTS13, TMPRSS5, TECPR2, STPG4, LIMS2, IKBKG, SRGAP3, CDC42BPB, SMAD9, H3C14, CTSK, TRIM66, FRZB, AGAP6, RGS5, TCP11L1, PLCG1, RAPGEFL1, CYP26B1, RPS12, NIM1K, PACS1, MAST2, IFITM1, NFIA, RPS5, PNPLA7, MT-CO2, SDCCAG8, ASMTL, HIC1, RPL30, TTN, TCIRG1, ATP6V0A2, HELZ2, SYNE2, FBXL17, RILPL1, FASTK, TTYH1, CCDC92, COLQ, RPS27, SPOCD1, PCDHB12, LGR5, ARRDC1, KLHL31, NBPF6, PCDH17, DNAI4, TSPAN4, C20orf204, CFAP44, LAMA5, VWCE, CRACR2B, ABCC2, STX16, DLG4, KSR2, C21orf58, TAOK2, AFF4, MTHFSD, UGGT2, SIPA1L3, TAF12, N4BP2L1, LRRC8C, IQCN, MT-ND2, ACACB, CENPV, CARD14, MSTN, HGSNAT, PLPP7, VPS13C, GPAA1, DNAH10, PGAM2, DOCK1, FHOD1, IFI27, PLAC8L1, CCNL2, SLC12A4, SPG7, MAPK13, ITIH2, APOL1, SLC34A3, DGKQ, POLE, DCAF4L1, SAP30BP, FCHO2, TDRD7, CFP, KLHDC10, RC3H2, SYTL2, HMGCL, TMEM129, BNC2, MN1, TPT1, PM20D2, CHTF18, RBBP6, LGALS9, ZYG11B, ANKDD1B, DTX3L, SDK2, ZC3H6, HHATL, DENND2A, LETM1, FBXL18, ATP11A, TELO2, SNX14, BSCL2, CARMIL1, WNT2B, KIAA0513, ZFYVE26, CENATAC, GABRE, BMP8A, PML, HFE, ATP13A3, GPR143, USP45, PRDM2, SPSB2, EPHX3, SMIM5, GET4, PARP6, UBR3, SP100, VAMP1, NABP1, AKR7A3, PKN1, CLEC18B, HEG1, LARP4, INTS15, GOLGA8A, LAMP3, CCDC28B, NCOA2, GRIN3B, WDR62, PARP12, MFSD12, SNORC, ARR3, TAP2, DNAH17, DESI1, PI4KA, KRCC1, HTT, OAS2, PIK3C2A, GPRASP2, BICDL1, TMEM45A, SCRIB, DCST2, CTTN, KIF26B, TTC13, AGAP4, BLNK, EGR1, RGPD1, DMTF1, ZNF730, DNAI3, ANGEL2, BRIP1, TUBGCP6, C2orf92, P2RX2, ESR2, RPS29, MSS51, DAPP1, CHST7, NAPB, MRPS25, ATAD3B, DDX31, SLC9A5, SYNE4, CLEC18A, CPSF1, PHLDB1, FBXL7, TCEAL3, DACT1, TNS3, CCP110, KIAA1614, CLEC18C, APC, CPLANE1, TAF2, OBSCN, VPS13B, DENND4B, CSNK1G1, COL5A1, CEND1, PARP10, RPS6, FOXD4L3, PLCG2, KMT2A, SFI1, ABCC1, LMBRD2, PLXNA3
